Paper: PMC11632235
Source: Rummagene, which extracts columns of genes from supplementary tables. Genes are given as human symbols even where the study used another organism, and not in the table's order.

Column: fphar-15-1447610.nxml-TABLE_1-Gene_name
Genes (7): RETREG1, HSPA5, BAX, DDIT3, BCL2, EIF2AK3, MAP1LC3B
